Paper: PMC7730037
Source: Rummagene, which extracts columns of genes from supplementary tables. Genes are given as human symbols even where the study used another organism, and not in the table's order.

Column: ijms-21-09305.nxml--Official_Symbol
Caption: details regarding QuantiTect Primer Assays employed for the gene expression analysis is reported in **Table 2**  The list of primers used for qRT-PCRIL1BIL6TNFVEGFACXCL8CYBBTGFB1
Genes (7): CYBB, TGFB1, TNF, CXCL8, IL6, VEGFA, IL1B
